Paper: PMC3959764
Gene lists read by software from the paper's tables and supplementary files (Rummagene). Names were converted to human gene symbols, whatever the organism studied; row order is not kept.

Column: v1.xml-Table_4-Gene
Genes (6): KIF5A, MFN2, GDAP1, OPA1, MFF, DNM2
